Paper: PMC12056499 (part 6 of 6)
Source: Rummagene, which extracts columns of genes from supplementary tables. Genes are given as human symbols even where the study used another organism, and not in the table's order.

Column: CTM2-15-e70326-s007.xlsx-T16_D10_Pre-STB-Unnamed_4
Genes (1099): AAAS, ABCA1, ABCA13, ABCB9, ABCC11, ABCD1, ABCG1, ABHD14A, ABHD15, ABHD16B, ABLIM1, ACAP1, ACBD4, ACMSD, ACOXL, ACP7, ACRV1, ACTA2, ACTC1, ACTR3C, ADA, ADAM23, ADAMTS7, ADARB1, ADCY2, ADGRA2, ADGRE1, ADGRE5, ADGRF3, ADRA1D, ADRA2B, ADRA2C, AEBP1, AGL, AGPAT2, AHNAK2, AK7, AKAP5, AKT3, ALDH1A1, ALDH3B1, ALDH8A1, ALOX5AP, ALPK1, ALPK3, ALS2CL, AMBRA1, AMER1, AMZ1, ANK3, ANKRD36B, ANKRD40, ANKRD45, ANKS6, ANXA5, ANXA9, AOC3, AP5B1, APC2, APLF, APOL2, AQP10, AQP2, ARAP2, ARG1, ARHGAP25, ARHGAP35, ARHGEF38, ARID5A, ARL17B, ARL4D, ART5, ARVCF, ASB15, ASB5, ASTN2, ATAD3C, ATOH8, ATP2A2, ATP6V0D2, ATP6V1B1, ATP7A, ATXN7, AURKC, AUTS2, AXDND1, AXL, B3GALT4, BACH2, BAG2, BAIAP3, BCL7B, BEST1, BGN, BHLHE41, BHMT, BIN1, BIRC7, BLVRA, BNC2, BOLL, BRD3OS, BRF1, BTBD16, BTBD19, BTG2, C10orf90, C11orf71, C11orf91, C13orf46, C14orf180, C17orf67, C19orf38, C1orf115, C1orf54, C1orf56, C2, C20orf204, C2CD4D, C3orf49, C7orf33, C7orf57, CA8, CABLES2, CACFD1, CACHD1, CACNB4, CALB1, CALHM3, CALHM6, CAMK1G, CAMK2A, CAPN5, CARD9, CARF, CASQ1, CATSPERB, CAV1, CAVIN2, CAVIN4, CBX6, CCDC136, CCDC160, CCDC17, CCDC170, CCDC30, CCDC40, CCDC71L, CCDC81, CCDC89, CCER2, CCL3, CCL3L3, CCL5, CCN1, CCN4, CCNA1, CCR1, CCR2, CCT6B, CD40, CD8A, CDC42EP3, CDC50B, CDH3, CDH8, CDHR3, CDKL4, CDKN1A, CDKN2C, CDON, CELA2A, CELF4, CEP112, CEP128, CEP290, CERS6, CFAP184, CFAP44, CFAP90, CFAP91, CFAP96, CFAP97D1, CFTR, CGNL1, CHST6, CIART, CLBA1, CLCA1, CLCN5, CLCN6, CLDN1, CLDN10, CLDN16, CLEC20A, CLIC2, CLK3, CLRN1, CMBL, CMTM3, CNIH3, CNR1, CNTN2, CNTNAP3, CNTNAP5, COL11A2, COL12A1, COL18A1, COL1A2, COL3A1, COL5A1, COL5A2, COL9A2, COLEC11, COMMD5, CORO1A, CPA4, CPA5, CPEB3, CPLANE1, CPOX, CR2, CRAT, CRH, CRIP2, CRIPTO, CRPPA, CRYBG1, CST7, CTDSP2, CTSZ, CUX1, CX3CL1, CYB561D1, CYBRD1, CYP1A1, CYP1B1, CYP21A2, CYP26B1, CYP27C1, CYP2S1, CYP4V2, DAAM2, DACH2, DAO, DCAF5, DCN, DDX51, DENND3, DENND4A, DEPDC7, DGKB, DHCR24, DHRS11, DLC1, DLEC1, DLL1, DLX4, DMBT1, DMXL2, DNAH6, DNAH8, DNAH9, DNAJC6, DNASE1L1, DNASE1L2, DNMBP, DOK1, DOK5, DPEP1, DPEP2NB, DPF1, DPP4, DPYSL3, DRC1, DRC3, DRD1, DRP2, DSG1, DTNB, DUOX1, DUOXA1, DUSP10, DUSP6, DYNC2H1, E2F1, EAF2, ECHDC3, EGFL6, EGR1, EID2, EIF4E1B, EIF4E3, ELMOD1, ELOVL2, ELOVL3, ELP1, ENC1, ENO2, ENO3, ENPP4, ENTPD2, ENTREP3, EPHX4, EPSTI1, ERCC6, ERCC6L2, ERGIC1, ERICH2, ERLN, ERVV-1, ESYT3, ETFRF1, ETV2, ETV3, EVI2B, EVPL, EYA4, EYS, F2RL1, FABP2, FAIM, FAM153A, FAM162B, FAM178B, FAM222A, FAM241A, FAM78A, FAM86B1, FASTKD3, FBXL5, FBXO27, FBXO6, FER1L5, FERMT2, FERMT3, FFAR1, FGF17, FGF22, FKBP5, FLT3LG, FMOD, FN3K, FNDC7, FOS, FOXA1, FOXF2, FOXG1, FOXH1, FOXJ2, FRAT1, FRY, FRZB, FUT3, GAB2, GABRR2, GAD1, GAGE13, GAGE2A, GALC, GALNT12, GALNT14, GALNT7, GALR2, GAP43, GAPVD1, GATA4, GATM, GBA3, GBE1, GBGT1, GBP1, GBP4, GCNT2, GCNT3, GDF9, GGACT, GJA3, GJB2, GLRX, GLUL, GMFB, GNA11, GNAT2, GNG11, GNG2, GNPDA1, GOLGA6B, GPAT2, GPC3, GPI, GPM6B, GPNMB, GPR132, GPR34, GPR63, GPRASP1, GPSM1, GPX2, GRK1, GRM4, GSAP, GSDMD, GSTA2, GSTA3, GSTCD, H2AC6, H4C9, H6PD, HABP4, HAS2, HAUS7, HBA1, HBB, HBE1, HEATR4, HEATR5B, HEYL, HID1, HIPK1, HLA-DPB1, HMGCL, HNF4A, HOMER2, HROB, HS1BP3, HSCB, HSPA12A, HSPA6, HSPB1, HSPB7, HSPB9, HTATSF1, HTRA3, HUWE1, HVCN1, HYAL1, ICAM1, ICAM5, ICE1, IDNK, IFI44L, IFITM2, IFNLR1, IFT22, IGDCC3, IGF1, IGF2, IL12A, IL16, IL18BP, IL27RA, IL31RA, IMPG1, INMT, INPP1, INPP5B, INSL5, IP6K3, IRF1, IRS1, IRS4, ISM2, ISOC1, ITGAL, ITGAV, ITIH5, ITM2A, JADE3, JUN, KBTBD8, KCNC3, KCNC4, KCNF1, KCNIP3, KCNK6, KCNMB3, KCNMB4, KCNV1, KCTD7, KDM4A, KDM5D, KICS2, KIF17, KIF26B, KIF7, KIRREL2, KIT, KL, KLF2, KRAS, KRT222, KRT71, KRTAP10-4, L1CAM, L3MBTL3, LAMB2, LAMB4, LAMC2, LANCL2, LCN8, LDHD, LEKR1, LENEP, LEP, LETMD1, LGALS12, LGALS2, LGALS3BP, LGALS8, LGSN, LHX8, LIFR, LIMD2, LIMS2, LIN28A, LMAN1L, LMO3, LOXHD1, LOXL1, LOXL3, LPAR1, LPGAT1, LPIN1, LRATD1, LRMDA, LRP2, LRP5, LRRC42, LRRC56, LRRC75A, LRRC9, LTB4R, LTBP3, LTK, LUZP2, LZTFL1, LZTR1, MADCAM1, MAFB, MAGEA8, MAMDC2, MAN1A1, MAN1C1, MAP3K19, MAP3K6, MAP3K9, MAPK10, MAPK13, MAPK8IP1, MBOAT1, MCF2, ME1, MEIOB, MEX3B, MFAP3L, MGAM2, MGAT4C, MGAT5, MGST2, MIB2, MICB, MIEF2, MIMS2, MISO1, MISP3, MLANA, MLIP, MMRN2, MOV10, MOXD1, MPIG6B, MPND, MPP1, MRGPRF, MROH5, MSL3, MSMB, MTCL1, MTMR7, MUC1, MUC13, MUC16, MUC6, MVB12B, MX1, MX2, MXD3, MYCBPAP, MYL4, MYOC, MYOM1, MYRIP, MZB1, NAGS, NAP1L5, NCOA1, NCS1, NDST1, NEK2, NEO1, NFKB2, NFKBIZ, NIBAN1, NID2, NIM1K, NIPSNAP1, NKAPL, NKPD1, NKX1-2, NLGN3, NMRK2, NNAT, NOS1AP, NOTCH1, NOTCH2NLB, NPHP4, NPIPB15, NPIPB7, NPPB, NPR1, NR1D1, NR4A1, NRIP3, NRN1, NRN1L, NRP2, NRSN2, NRXN3, NSMCE3, NT5C1A, NT5E, NTN4, NTSR2, NUMBL, NUTM2E, OAF, OPN5, OPTC, OR1L8, OR2AT4, OR2H2, OR51B5, OR56A3, OR8G5, OSR2, OXGR1, P2RY13, P2RY2, P2RY6, PACRG, PACSIN1, PADI2, PAGE4, PALM, PANX2, PAPLN, PAPSS2, PARM1, PARP10, PARP11, PARP16, PBX1, PCDH1, PCDH11X, PCLO, PDE12, PDE1A, PDE1C, PDE4A, PDGFRA, PDPN, PDZD11, PEX5, PEX6, PGC, PGR, PHF24, PHLDA3, PIGM, PIK3AP1, PIMREG, PITPNC1, PITX3, PKD1L2, PKD1L3, PKN3, PLA2G2E, PLAU, PLBD2, PLCD1, PLCE1, PLCXD2, PLD4, PLD5, PLEKHA2, PLEKHB1, PLEKHG1, PLEKHH1, PLIN4, PLIN5, PLP1, PLXNA3, PNLDC1, PNPLA3, PODXL, POLR1A, POLR2A, POLR3B, PORCN, POU6F1, PPFIA2, PPIL1, PPIL6, PPP1R13B, PPP1R14D, PPP1R36, PPP1R9A, PPP2R1B, PPY, PRAMEF12, PRCD, PRDM16, PRICKLE2, PRKAB1, PROB1, PRODH, PROSER2, PRR16, PRRG2, PRRG4, PSRC1, PTPN1, PTPRG, PTPRM, PTPRO, PTX4, PXDN, PYGO1, RAB12, RAB26, RAB30, RAB38, RAB39A, RAB40A, RAB40B, RAB42, RALGAPA1, RAMP1, RARG, RASEF, RASSF2, RBKS, RBM11, RBM15, RBP2, RBP3, RBP7, RCBTB2, REEP1, REN, RGCC, RGS1, RGS3, RGS5, RGS8, RGS9, RHOBTB3, RHOJ, RILPL1, RIPOR1, RLBP1, RNASE1, RNF115, RNF130, RNF182, RNF212B, RNF223, ROPN1B, ROPN1L, RP9, RPP14, RRAGD, RRM1, RSPH1, RTL5, RTL6, RTL9, RUBCNL, RUNDC3A, RUNX2, S100A16, S1PR3, SACS, SAMD10, SAMSN1, SARDH, SCARB1, SDC2, SDR16C5, SELENBP1, SELPLG, SEMA3G, SEMA5A, SENP8, SEPTIN12, SEPTIN4, SEPTIN8, SERINC2, SERP2, SERPINB2, SERPINB5, SERPIND1, SERPING1, SETD3, SFRP1, SGMS2, SH2D2A, SH2D4B, SH3BP5L, SH3GL3, SHC4, SHROOM2, SHROOM3, SIK3, SIRPB2, SIX4, SLA, SLC10A4, SLC14A1, SLC15A3, SLC16A2, SLC22A23, SLC24A2, SLC25A30, SLC25A45, SLC27A2, SLC27A3, SLC27A6, SLC28A3, SLC2A5, SLC34A2, SLC35D3, SLC35E4, SLC38A11, SLC38A3, SLC43A1, SLC52A1, SLC6A3, SLC7A10, SLC9A3, SLC9A5, SLC9A7, SLCO2A1, SLIT2, SLITRK4, SMAD6, SMIM1, SMIM43, SMKR1, SMPX, SNAP25, SNPH, SNTB1, SNX12, SNX16, SNX19, SNX31, SNX32, SOWAHB, SOX7, SPAM1, SPARCL1, SPATA31G1, SPATS1, SPEG, SPMIP5, SPOCK2, SPRR2D, SPRY1, SPTB, SRF, SRGAP2B, SRGAP3, SSX2IP, ST14, STAP2, STARD6, STAU1, STK26, STMN3, STOML3, SULF2, SULT1A2, SULT1E1, SUSD1, SV2A, SYBU, SYK, SYNE1, SYTL4, SYTL5, TAMALIN, TAMM41, TAP2, TAPBP, TARS2, TBC1D3F, TBC1D3I, TBL1Y, TBXA2R, TBXAS1, TCEAL7, TCF4, TDP1, TDRD7, TDRD9, TEC, TENT5C, TEX101, TEX14, TFAP2B, TFF2, TGFB3, TGFBR1, THPO, THRA, THSD4, TIGD2, TIGD5, TLE6, TLR7, TMC6, TMC7, TMCC1, TMEFF2, TMEM106A, TMEM115, TMEM117, TMEM127, TMEM140, TMEM164, TMEM170B, TMEM185B, TMEM198, TMEM204, TMEM266, TMEM51, TMEM59, TMEM98, TMOD2, TMPPE, TMPRSS11F, TMPRSS15, TMX4, TNFRSF8, TNS1, TNS2, TOPBP1, TPRG1, TRABD2A, TRAM1L1, TRAPPC14, TREML1, TRIM2, TRIM29, TRIM38, TRIM45, TRIM46, TRIM55, TRIM66, TRIM9, TRMT2B, TRPM1, TRPM5, TSACC, TSPAN13, TSPAN7, TSPEAR, TSPO2, TSPOAP1, TSPY2, TTC13, TTC23, TTI1, TTLL10, TTN, TUBAL3, TUBB1, TUBB4A, TXNDC16, TXNIP, UBE2A, UBE3B, UNC79, USH1C, USP2, USP27X, USP36, USP43, USP44, USP9Y, UTP25, VAMP5, VANGL1, VASN, VAV1, VIM, VIRMA, VMAC, VN1R1, VNN2, VPS39, VSIG2, VSNL1, VSTM2L, WASF1, WASF3, WDR31, WDR38, WDR7, WEE1, XKRX, YLPM1, YTHDC2, YY2, ZBED5, ZBTB20, ZBTB22, ZBTB25, ZBTB3, ZBTB33, ZBTB42, ZBTB7C, ZC3H11A, ZC3HAV1, ZDHHC13, ZFP14, ZFP69, ZFP82, ZFYVE1, ZGRF1, ZIK1, ZNF140, ZNF142, ZNF185, ZNF213, ZNF223, ZNF229, ZNF234, ZNF275, ZNF280B, ZNF280D, ZNF284, ZNF302, ZNF341, ZNF366, ZNF382, ZNF383, ZNF416, ZNF418, ZNF423, ZNF490, ZNF497, ZNF501, ZNF503, ZNF512, ZNF513, ZNF521, ZNF534, ZNF540, ZNF543, ZNF546, ZNF548, ZNF554, ZNF555, ZNF558, ZNF560, ZNF561, ZNF597, ZNF605, ZNF620, ZNF667, ZNF691, ZNF740, ZNF772, ZNF773, ZNF776, ZNF777, ZNF780B, ZNF784, ZNF839, ZNF862, ZSCAN20, ZSCAN29, ZSCAN4, ZSWIM4, ZXDA, ZXDB

Column: CTM2-15-e70326-s007.xlsx-T16_D10_STB-Unnamed_4
Genes (1754): A1BG, A1CF, AARS2, ABCA12, ABCA2, ABCA5, ABCD1, ABCG1, ABHD12B, ABHD14A, ABHD5, ACAA1, ACAN, ACCS, ACE2, ACHE, ACLY, ACMSD, ACOT1, ACP2, ACSBG1, ACSM4, ADAM8, ADAMTS14, ADAMTS17, ADAMTS19, ADCY1, ADGRD1, ADGRF5, ADGRL1, ADIPOR1, ADSS1, ADSS2, AEN, AGBL5, AGFG2, AGO1, AGPAT2, AGPAT3, AGPAT4, AGTRAP, AHNAK2, AIF1L, AK1, AK7, AKAP3, AKAP5, AKR1B1, AKR1D1, AKR7A2, AKT2, ALAS1, ALCAM, ALG2, ALKBH2, ALKBH3, ALKBH4, ALOX12, ALOXE3, ALPK3, AMPD2, ANAPC10, ANAPC4, ANGPT4, ANKDD1A, ANKFN1, ANKLE1, ANKRD39, ANKS6, ANO3, ANO4, ANO9, ANXA8, AP1B1, AP1M1, AP1S3, AP4S1, AP5B1, APBB3, APCDD1, APLP1, APOA1, APOL4, ARCN1, ARF5, ARFIP2, ARHGAP20, ARHGAP23, ARHGDIB, ARHGEF19, ARHGEF28, ARHGEF33, ARID1A, ARID5B, ARL14EPL, ARL2, ARL3, ARL4D, ARL6, ARMCX2, ARMCX3, ARMCX6, ARPC1A, ARSD, ASB16, ASB7, ASPN, ATF6B, ATG13, ATG2B, ATP10D, ATP12A, ATP1A4, ATP5F1D, ATP5MC3, ATP6V0E2, ATP6V1A, ATP6V1D, ATP6V1F, ATP6V1H, ATP7B, ATP8B2, ATPAF2, ATRN, ATXN2L, ATXN7, ATXN7L3B, AURKC, AVL9, AVPI1, AXDND1, B3GALT9, B3GNT3, B4GAT1, BAG1, BAG3, BAK1, BAMBI, BBLN, BCL2L2, BCL9, BCL9L, BCO1, BCOR, BCORL1, BDKRB2, BEX3, BHLHE40, BIN1, BIRC5, BIVM, BLCAP, BLMH, BLNK, BOC, BOLA3, BORCS8, BPNT1, BRD1, BRD2, BTBD16, BTBD19, BTG3, C11orf24, C11orf71, C12orf43, C14orf93, C15orf40, C17orf100, C19orf47, C19orf53, C19orf85, C1GALT1C1, C1orf159, C20orf96, C22orf39, C2CD4D, C5orf22, C7orf33, CA12, CA5A, CA5B, CABIN1, CABYR, CACFD1, CACNA2D2, CADM2, CALCOCO1, CALD1, CALHM2, CAMK2A, CAMKK2, CAPG, CAPN6, CAPNS1, CAPZB, CASKIN1, CASKIN2, CAT, CATSPERB, CAV1, CAVIN1, CBLC, CC2D2A, CCDC120, CCDC157, CCDC25, CCDC59, CCDC74A, CCIN, CCKBR, CCN4, CCNA1, CCNA2, CCNB1, CCND1, CCND3, CCZ1B, CD22, CD274, CD276, CD28, CD72, CD74, CDC37, CDC42EP1, CDC42SE1, CDC6, CDCA3, CDH1, CDH12, CDH3, CDK14, CDK2, CDK2AP1, CDK4, CDKL5, CDKN1A, CDKN1C, CDKN2A, CDKN2C, CDON, CDS2, CEBPZOS, CELSR2, CELSR3, CENPO, CENPS, CEP131, CEP15, CEP170B, CEP76, CEP97, CERCAM, CERS2, CES4A, CETN2, CFAP20DC, CFAP91, CGN, CHADL, CHDH, CHID1, CHLSN, CHML, CHMP1B, CHRM4, CHST10, CHURC1, CIART, CILP, CLCC1, CLDN1, CLDN16, CLDN19, CLDN2, CLEC1B, CLEC2L, CLEC4C, CLK1, CLMP, CLPP, CLSTN3, CLTRN, CLU, CMBL, CMC4, CMTR1, CNBD2, CNN2, CNNM1, CNNM3, CNNM4, COA5, COL16A1, COL1A1, COL1A2, COL4A5, COL6A5, COLEC12, COMMD1, COMMD5, COMMD8, COMT, COPRS, COPS3, COPS8, CORO1A, COX7B2, COXFA4, CPA2, CPEB4, CPLANE1, CPSF4, CPT1C, CRABP1, CRABP2, CRACDL, CREB3, CREB3L2, CREG1, CRIPTO, CRISPLD1, CROT, CRTAP, CRYAB, CRYBA2, CRYBG1, CRYBG2, CRYL1, CS, CSF1, CSNK1G3, CSNK2A3, CSRNP1, CSRP1, CST1, CSTB, CTHRC1, CTNS, CTXND2, CUL2, CUTA, CXCL12, CXCR4, CYB5A, CYB5R1, CYGB, CYP1A1, CYP2R1, CYP3A4, CYP7B1, CYRIA, CYS1, CYSLTR2, CYSTM1, CYTIP, CYYR1, DBR1, DCAF7, DCBLD2, DCLK1, DCTN1, DCTN3, DCXR, DDC, DDX39A, DDX4, DDX49, DDX60, DECR2, DEDD2, DENND1B, DENND3, DEPDC1B, DESI1, DFFA, DGCR6L, DGKA, DGKE, DGKI, DHCR7, DHRS4, DHX30, DHX8, DIAPH2, DIO2, DIO3, DLEC1, DLG5, DLL3, DLST, DMXL1, DNAAF19, DNAH11, DNAH3, DNAH7, DNAI1, DNAJA1, DNAJB4, DNAJC18, DNAJC30, DNER, DNLZ, DNM2, DNMT1, DOC2B, DOCK3, DOK4, DOLK, DONSON, DOP1A, DPF2, DPF3, DPH3, DPPA3, DPY19L2, DPYS, DRC3, DRC9, DRD5, DROSHA, DSC1, DSEL, DSG3, DUOX1, DUSP3, DYNC1I1, DYNC2H1, DYNLL2, DYNLT2, DYNLT2B, DYNLT3, E2F1, E2F8, EBPL, ECHDC1, ECHS1, ECM2, EDC3, EED, EFNB1, EGLN3, EGR3, EID1, EID2B, EIF1AX, EIF2AK2, EIF3G, EIF5A, ELF5, ELMO3, ELOC, ELOF1, ELOVL3, ELP1, EMB, EMP3, ENO2, ENPP5, EPAS1, EPB41L1, EPB41L4A, EPB42, EPHB3, EPN1, ERBB2, ERC2, ERGIC1, ERLN, ERP27, ERVMER34-1, ESR2, ESS2, ETS2, EVI2B, EVI5L, EXO1, EXOC3L4, EXOC4, EXOC8, EXOSC1, EXOSC10, EXTL1, F12, FADS2, FAIM, FAM120B, FAM13A, FAM162A, FAM163A, FAM168A, FAM171B, FAM174C, FAM178B, FAM180A, FAM219A, FAM222B, FAM227B, FAM229B, FAM241B, FAM3B, FAM76A, FAM81A, FAM89B, FANCB, FANCG, FASLG, FAT2, FAXC, FBLN7, FBN1, FBN2, FBXL14, FBXO44, FBXO6, FBXW10B, FCGRT, FCRLB, FEM1B, FERMT2, FGD1, FGF2, FH, FHL1, FHL3, FJX1, FLCN, FLII, FMR1NB, FNIP2, FOS, FOSB, FOXO6, FOXRED2, FRAT1, FREM1, FREM2, FRMD5, FRY, FRZB, FSBP, FSTL1, FTMT, FUNDC2, FYN, G6PC3, GAB2, GABRA3, GABRB1, GABRB3, GABRE, GABRG3, GABRR1, GAGE13, GAGE2A, GALNT11, GALNT12, GALNT14, GALT, GAMT, GAREM1, GASK1B, GBA3, GBE1, GBGT1, GBP1, GBP2, GCSAML, GDAP1, GDF3, GFM2, GGT1, GHSR, GIP, GIPC2, GJA3, GJA5, GJB2, GLB1L, GLMP, GLO1, GLT8D2, GMNN, GNAI1, GNAT2, GNG2, GOLGA7, GOLM2, GPAA1, GPAM, GPBAR1, GPC1, GPC5, GPI, GPLD1, GPNMB, GPR141, GPR171, GPR20, GPR50, GPR85, GPRC5A, GPRIN1, GPX2, GPX3, GRAMD2A, GREB1, GRINA, GRK3, GSAP, GSK3A, GSTM2, GTF2B, GTF2F1, GUCY1A2, GYG2, GZMM, H1-2, H2AC16, H2AC25, H2AC6, H2AJ, H2BC11, H2BC12, H2BC21, H2BC26, H3C1, H3C10, H3C4, H3C8, H4C8, H4C9, H6PD, HADH, HAND1, HAPLN3, HARS2, HBB, HCLS1, HDDC2, HDHD2, HEATR4, HEATR5B, HECTD2, HEYL, HGSNAT, HIF1AN, HIGD2A, HINT1, HIPK2, HLA-DPB1, HLA-DRB5, HMCN1, HMG20A, HMGA1, HMGCS2, HMGN5, HNRNPA1, HNRNPA1L3, HOXB2, HPCAL1, HPDL, HS6ST2, HSD17B10, HSD17B11, HSD17B12, HSD3B1, HSF5, HSPA1B, HSPA2, HSPA8, HSPB8, HSPE1, HVCN1, IDH3G, IFFO2, IFI30, IFI6, IFITM1, IFITM3, IFT122, IFT172, IFT22, IFT46, IFT52, IFT57, IFT70A, IGBP1C, IGDCC4, IGF2, IGFL2, IKBKG, IL17RB, IL17RC, IL17RE, IL1R2, IL1RN, IL23A, IL36RN, IL38, IL6, INA, INAVA, INCA1, INPP5A, INSIG2, IPO13, IQANK1, IQSEC2, IRAK4, IRS4, ISLR2, ISM2, ISYNA1, ITGA11, ITGA7, ITGAE, ITGAV, ITGB4, ITGB5, ITGB6, ITM2A, ITPKA, JAGN1, JAM3, JAML, JOSD2, JPT1, JSRP1, JUN, JUP, KCNF1, KCNH5, KCNIP3, KCNJ9, KCNK6, KCNN2, KCNQ1, KCTD11, KDM6A, KHDC3L, KIAA0040, KIAA1217, KIAA1549, KIDINS220, KIF14, KIF1B, KIF20A, KIF21B, KIF26B, KIF2C, KIF5C, KIRREL2, KLF11, KLF2, KLF7, KLHDC8B, KLHL17, KLHL38, KLHL7, KLK6, KMT2D, KPNA2, KRT16, KRT17, KRT20, KRT27, KRT7, KRT71, KRT80, KRT81, KRT86, KRTAP1-5, KRTAP4-12, L2HGDH, LAIR2, LAMC2, LAMTOR3, LAP3, LARGE2, LBH, LBP, LBX2, LCP1, LDAF1, LDLRAD3, LDOC1, LEPROT, LETM2, LGALS3, LGALS8, LIN37, LIN54, LINS1, LIPG, LLGL1, LMBRD1, LMBRD2, LMO7, LMTK3, LPCAT3, LPIN3, LRGUK, LRP1, LRP2, LRRC10B, LRRC14, LRRC23, LRRC41, LRRC58, LRRD1, LRRK1, LRRTM2, LRSAM1, LRTM3, LSR, LTBP2, LTBR, LTK, LYPD5, LYPLA2, LYZ, LZTFL1, M1AP, M6PR, MAB21L3, MAEL, MAGEB1, MAGEB16, MAGED1, MAGOH, MAIP1, MAN2B2, MANEAL, MAP1A, MAP2K3, MAP3K5, MAP7D3, MAPK10, MAPK12, MAPK13, MAPK15, MAPK8IP2, MAPKBP1, MAPRE3, MAPT, MARCHF2, MARCHF6, MARCHF9, MARS2, MARVELD1, MAT2A, MBD6, MBL2, MBNL3, MCAT, MCCC2, MCIDAS, MDFI, MED12, MED12L, MED31, MED6, MEGF9, MFAP5, MFF, MGAT3, MGAT4C, MGRN1, MGST3, MICOS10, MIEF1, MILR1, MINDY4, MIPEP, MIPOL1, MISFA, MLANA, MLF1, MLF2, MLLT11, MME, MMP16, MMS22L, MON2, MORN2, MOV10, MPI, MPP1, MPV17L, MRC1, MROH5, MRPL11, MRPL12, MRPL39, MRPL4, MRPL50, MRTFA, MSANTD7, MSI1, MSI2, MSL3B, MSMO1, MT-CO3, MT-ND1, MT-ND2, MT-ND4, MT-ND5, MT1H, MTCL1, MTCL2, MTERF4, MTM1, MTMR10, MTSS2, MUC5B, MUC6, MX2, MXD3, MXRA5, MYADM, MYCBP, MYCBPAP, MYD88, MYH15, MYL4, MYL6B, MYL9, MYLK3, MYO1B, MYO1E, MYO7A, MYOCD, MYOM1, MYOM3, MYRFL, MZT2A, MZT2B, NAA10, NABP1, NABP2, NANOG, NATD1, NAV1, NBDY, NBPF1, NBPF10, NCF2, NCKAP5L, NCMAP, NCOA3, NCS1, NDFIP2, NDN, NDRG1, NDRG3, NDUFA12, NDUFA2, NDUFA5, NDUFAF2, NDUFAF8, NDUFB11, NDUFC1, NDUFC2, NECAB3, NECTIN1, NEK9, NEU1, NEU3, NFE2, NFIA, NFKBIA, NFKBID, NFX1, NFXL1, NGDN, NGFR, NHLRC1, NIN, NIPAL2, NKAPL, NLE1, NLGN4X, NLRP10, NLRP7, NLRP9, NME1, NME4, NME8, NMNAT2, NPBWR1, NPDC1, NPL, NR1H3, NR1H4, NRARP, NRGN, NRIP2, NRIP3, NRP1, NRP2, NRSN2, NSDHL, NSUN5, NT5C3B, NUDT14, NUDT8, NUMB, NUMBL, NUP155, NUP210, NUP62CL, NUPR2, NWD1, NXN, NXT2, OAT, OCRL, ODAM, OGDH, OLFML2B, OLFML3, OMG, OPN3, OPTN, OR2F1, OR8G3, OR8G5, ORAI2, ORAI3, ORC1, OSR2, OTOG, OVOL1, P2RX7, P2RY14, P2RY2, PAGE2, PAGE4, PAK4, PAN2, PARP10, PAX4, PAX8, PAXX, PBX3, PC, PCBP3, PCDH12, PCDH18, PCED1B, PCLAF, PCNA, PCNX3, PCP4L1, PDCL2, PDE5A, PDGFRA, PDK3, PDLIM3, PDLIM4, PDZD11, PEG10, PEG3, PELI3, PGAP1, PGBD4, PGC, PGD, PGLS, PGM1, PGR, PHC1, PHETA2, PHF21B, PHF8, PHRF1, PHYHD1, PI4K2A, PID1, PIGF, PIK3C2A, PIK3IP1, PIK3R3, PIM1, PIMREG, PIWIL2, PKD1L1, PLA2G15, PLA2G2E, PLA2R1, PLB1, PLBD1, PLBD2, PLCD1, PLCD4, PLCE1, PLCG1, PLCXD3, PLD1, PLD6, PLEKHG4, PLEKHG4B, PLEKHO2, PLGLB1, PLGLB2, PLIN4, PLK2, PLK3, PLOD1, PLP1, PLP2, PLPP6, PLPPR2, PLSCR1, PLTP, PLXNB1, PLXNB2, PMP22, PMS2, POF1B, POFUT2, POLA1, POLA2, POLB, POLH, POLN, POLR2A, POLR2H, POLR3A, POLR3B, POLR3F, POM121, POM121C, POMGNT2, POP1, POP7, POU5F1, POU5F2, PPEF2, PPFIA3, PPIA, PPM1D, PPM1J, PPME1, PPP1R13B, PPP1R14A, PPP1R16B, PPP2R3A, PPP2R5D, PPT2, PPY, PRADC1, PRAMEF19, PRCP, PRDM1, PRDM2, PRDX1, PRDX2, PREPL, PRICKLE2, PRKACA, PRKAR1B, PRKD2, PROKR2, PROM2, PROSER1, PRPF3, PRR23A, PRR5L, PRRC2C, PRRG2, PRRG4, PRRT1B, PRSS21, PSD4, PSENEN, PSMA3, PSMA7, PSMD10, PSME2, PSMF1, PSPC1, PSRC1, PTCHD4, PTP4A1, PTPN1, PTPN20, PTPN23, PTPN5, PTPRU, PTRHD1, PUS3, PYROXD2, QDPR, QRFP, QRICH2, RAB13, RAB1B, RAB30, RAB34, RAB40B, RAB42, RAB7B, RAB9A, RADX, RAP2C, RAPH1, RARRES1, RASD2, RASGEF1B, RASGEF1C, RASGRF1, RASGRP3, RASL11A, RASSF2, RBBP4, RBBP9, RBKS, RBM14, RBM34, RBM8A, RBMS3, RBP3, RCAN1, RCOR1, REEP1, REEP6, RELT, REPIN1, RERG, RFC3, RFPL4A, RFX5, RGMA, RGPD6, RGS2, RHOB, RHOC, RHOD, RHOJ, RILPL1, RILPL2, RIMOC1, RIN3, RIPOR1, RLIG1, RLN3, RNASE10, RNASEL, RND1, RND3, RNF113A, RNF167, RNF180, RNF222, RNF4, RNF8, RNFT2, RP2, RPL11, RPL22L1, RPL24, RPL29, RPL32, RPRD2, RPRM, RPS12, RPS19BP1, RPS20, RPS27A, RPS27L, RPS4X, RPS5, RPS6KA6, RPUSD3, RRAGA, RRAGB, RRH, RRM1, RSPH9, RSPO3, RTKN2, RTL8C, RTRAF, RUBCN, RUNX3, RWDD1, RWDD2B, RXRA, S1PR2, SALL4, SAMD4A, SAMHD1, SAP130, SAXO6, SBDS, SC5D, SCAPER, SCARA3, SCARB1, SCD, SCEL, SCNM1, SCNN1A, SCUBE3, SCYL2, SDC2, SDK2, SEC14L1, SEC61A2, SELENON, SELENOW, SELPLG, SEMA4F, SEMA7A, SERPINB2, SERPINB3, SERPINB5, SERPINB6, SERPINB7, SERPIND1, SERPINE1, SESN1, SESN2, SEZ6, SF1, SFN, SFRP1, SFXN3, SGCE, SH2D7, SH3BGRL3, SH3GL2, SHISA5, SIGMAR1, SIRPB2, SKP2, SLAMF7, SLC10A1, SLC10A3, SLC12A3, SLC13A3, SLC13A4, SLC16A10, SLC17A2, SLC18B1, SLC19A1, SLC25A10, SLC25A44, SLC25A48, SLC26A1, SLC27A4, SLC28A3, SLC29A1, SLC29A2, SLC2A3, SLC30A1, SLC35D1, SLC35E3, SLC35G1, SLC35G2, SLC38A4, SLC39A6, SLC43A3, SLC4A3, SLC52A1, SLC66A1, SLC6A15, SLC75A1, SLC7A3, SLC7A6, SLC7A8, SLC8A3, SLC9A7, SLC9B2, SLC9C1, SLCO4A1, SLCO4C1, SLFN5, SMAD9, SMARCA1, SMIM29, SMIM3, SMIM5, SMPD1, SMPD3, SMPDL3A, SMPDL3B, SMYD3, SNAI1, SNAP25, SNRNP35, SNRPN, SNU13, SNX11, SNX31, SOCS3, SOCS5, SOD2, SORT1, SOWAHB, SOX30, SP100, SPACA9, SPATA2, SPATA20, SPATA3, SPATA31A1, SPATA31A6, SPATA31H1, SPATA33, SPATA9, SPATC1L, SPDYE1, SPEF2, SPESP1, SPICE1, SPIN3, SPIN4, SPMIP8, SPMIP9, SPP1, SPPL2B, SPRR2G, SPTY2D1, SRD5A3, SRP14, SRPX, SRRT, SS18L2, SSR4, SSTR2, ST6GAL1, ST7, ST8SIA4, STAG2, STAM, STARD9, STAT2, STAT5A, STEAP1, STEAP1B, STEEP1, STIMATE, STK17B, STK26, STMN1, STOML3, STRADB, STS, STX6, SUCO, SUGT1, SULF2, SULT1A1, SULT1A2, SULT1B1, SULT1E1, SUMO2, SUPT5H, SUPT6H, SUPT7L, SUSD2, SVIP, SYNE4, SYNGR1, SYNGR2, SYNPO, SYPL1, SYPL2, SYT1, SYT8, SYTL1, SYVN1, TACR3, TADA1, TAF5L, TAF9B, TAFA2, TAGLN2, TANC1, TANC2, TATDN1, TBC1D19, TBCE, TBR1, TBX20, TCEA3, TCEAL4, TCEAL9, TCEANC2, TCF19, TCF4, TCFL5, TCHHL1, TCIM, TCTN2, TDRD5, TEC, TENM1, TET3, TEX9, TFAP2E, TFDP1, TFEB, TFPI2, TFR2, TGFBR2, TGM5, THBS1, TICAM1, TIMM10B, TIPARP, TIPIN, TLCD5, TLE4, TLE6, TLR7, TM4SF1, TMC4, TMEFF2, TMEM107, TMEM109, TMEM117, TMEM120A, TMEM14B, TMEM14C, TMEM17, TMEM175, TMEM25, TMEM250, TMEM256, TMEM41A, TMEM42, TMEM47, TMEM54, TMEM62, TMEM63B, TMEM70, TMEM74, TMEM88, TMEM98, TMPPE, TMSB10, TMT1A, TMTC3, TMUB1, TNFAIP6, TNFRSF10C, TNFRSF11A, TNIK, TNNI2, TNNT1, TNR, TNS2, TOGARAM2, TOLLIP, TOM1L2, TOMM40L, TOX4, TP53AIP1, TP53I3, TP63, TPCN2, TPM1, TPM2, TPST2, TRA2B, TRABD2A, TRAPPC1, TRAPPC2B, TRAPPC5, TRAPPC8, TRDMT1, TRERF1, TRIAP1, TRIM25, TRIM29, TRIM34, TRIM38, TRIM40, TRIM45, TRIM58, TRIM9, TRMT10C, TRMT2A, TRMT6, TRO, TRPM4, TRPV3, TSC22D4, TSKU, TSLIG3C, TSPAN3, TSPAN33, TSPAN6, TSPO, TSPYL4, TSR2, TST, TTC23, TTC39A, TTYH3, TUBB4B, TUBB6, TUBG2, TUBGCP2, TWSG1, TXK, TXNDC16, UACA, UAP1, UBA52, UBAP2L, UBE2A, UBE2D1, UBE2J2, UBE2V1, UBE4A, UBIAD1, UBQLN2, UBR1, UBTD1, UBXN11, UCP2, UGT2B15, UHRF1, ULK4, UNC5C, UPF2, UPF3B, UQCC5, URM1, UROS, USF1, USF3, USH1C, USHBP1, USP14, USP36, USP9X, VAMP3, VASH2, VAV1, VBP1, VCAN, VCL, VDAC3, VGLL1, VIL1, VN1R1, VOPP1, VPS13C, VTA1, VWA1, WASL, WDFY1, WDPCP, WDR35, WDR47, WDR70, WDR73, WDR83OS, WDR86, WDTC1, WHR1, WLS, WNK3, WNT1, WNT10B, WNT11, WNT7B, XAB2, XAGE3, XIAP, XKR8, XXYLT1, XYLT1, YAE1, YWHAZ, YY2, ZBTB33, ZBTB39, ZBTB7B, ZBTB8B, ZBTB9, ZC3H7B, ZCCHC8, ZCRB1, ZDHHC12, ZDHHC24, ZDHHC9, ZFAND2A, ZFAT, ZFP69, ZFR2, ZFYVE19, ZFYVE21, ZHX3, ZIK1, ZIM2, ZMIZ2, ZMYM2, ZMYM5, ZNF134, ZNF141, ZNF189, ZNF208, ZNF211, ZNF229, ZNF234, ZNF239, ZNF296, ZNF32, ZNF324, ZNF324B, ZNF335, ZNF385B, ZNF417, ZNF446, ZNF45, ZNF460, ZNF485, ZNF487, ZNF488, ZNF493, ZNF514, ZNF519, ZNF526, ZNF530, ZNF546, ZNF552, ZNF563, ZNF619, ZNF655, ZNF658, ZNF66, ZNF664, ZNF687, ZNF691, ZNF70, ZNF726, ZNF728, ZNF804A, ZNF814, ZNF883, ZNHIT2, ZSCAN31, ZSWIM3, ZSWIM8, ZW10, ZYG11A

Column: CTM2-15-e70326-s006.xlsx-Sheet1-Gene_Symbol
Genes (83): AARS1, ACSL4, ADPRH, ANTKMT, APOBR, ATP2A3, BCKDK, BCL3, CARD19, CARD9, CARHSP1, CCSER1, CDH5, CEP19, CFAP20, CGA, CGB5, CGB7, CGB8, CLEC11A, CLMB, COQ9, COTL1, COX4I1, CREBBP, CTU1, CYBA, DEMA1, DHX32, DNAJA3, EARS2, EEF2KMT, EFHD1, EHD3, EMC8, FBXL8, FDX1, GAN, GRIN2D, GSPT1, HAGHL, HLA-G, HSD17B8, HSD3B7, HSPA12A, HSPB7, HTRA4, ITFG1, ITGA2, ITPRIPL2, JPT2, LMAN1, LRRC8E, LZTS3, MACROD1, MMP15, MOCOS, MT1X, NPRL3, NUP93, NUPR1, OTOGL, PHLDB2, PKD1, PSMD7, QPRT, RAP1GAP, RNF166, RPL13, RSL1D1, SORBS2, SPDYC, SPIRE2, SPNS1, STUB1, SYNGR3, TFF1, TLCD2, TLR5, TUFM, VGLL3, VPS35, VPS35L

Column: CTM2-15-e70326-s001.xlsx-Sheet1-Table_9_Primer_sets_used_for_quantitative_real-time_PCR
Genes (9): CDH1, CGA, CREBBP, EP300, NR2F2, PSG1, SDC1, TEAD4, TP63
